Gene lists read by software from the paper's tables and supplementary files (Rummagene). Names were converted to human gene symbols, whatever the organism studied; row order is not kept.

Genes (20): ALG1 ALG2 ALG3 ALG5 ALG9 B3GALT6 B3GAT3 B3GNT3 B4GALT1 B4GALT5 EXT2 METTL3 MGAT2 SLC1A5 ST6GALNAC3 STT3A STT3B TMT1A UGGT1 UGT1A6
Column: ADVS-9999-e76963-s001.docx-2-SLC1A5; ADVS-13-e76963-s001.docx-2-SLC1A5

Paper: PMC13430941
